Paper: PMC3290077
Gene lists read by software from the paper's tables and supplementary files (Rummagene). Names were converted to human gene symbols, whatever the organism studied; row order is not kept.

Column: 1471-2105-11-S4-P23.nxml--Down_gene
Caption: from the same study and were available in the GEO database (a total of 8**1**)  Top 10 gene pairs for top prediction accuracies on PCA diagnosisCRISP3BICD1HPNUBE2CRGS10
Genes (10): GJA1, GSTP1, PALLD, MYL9, TGFB3, AOC3, ACTA1, SYNM, ADH5, HLA-E

Column: 1471-2105-11-S4-P23.nxml--Up_gene
Caption: from the same study and were available in the GEO database (a total of 8**1**)  Top 10 gene pairs for top prediction accuracies on PCA diagnosisCRISP3BICD1HPNUBE2CRGS10
Genes (5): HPN, BICD1, UBE2C, RGS10, CRISP3
